Paper: PMC10777487
Gene lists read by software from the paper's tables and supplementary files (Rummagene). Names were converted to human gene symbols, whatever the organism studied; row order is not kept.

Column: v319.xml-TABLE_4-Gene_Name
Genes (7): HDAC1 UBA1 PRKDC FBL PRMT1 RPN1 HDAC2
